Source: Rummagene, which extracts columns of genes from supplementary tables. Genes are given as human symbols even where the study used another organism, and not in the table's order.

Genes (990): A2M, ABCA1, ABCA2, ABCA8, ABHD12, ABHD17A, ABI3, ACSL1, ACTB, ACTL6B, ACTR2, ADA2, ADAM8, ADARB2, ADD1, ADD3, ADGRG1, AGAP1, AGPAT2, AGTRAP, AKAP6, AKR1A1, AKR1B1, ALDH9A1, ALOX15B, ALOX5, ALOX5AP, AMER2, ANK3, ANKRD28, ANKRD36C, ANLN, AP1B1, APBA2, APBB1, APLP1, APLP2, APOC1, APOD, APP, APRT, ARAP1, ARAP2, ARF4, ARGLU1, ARHGAP23, ARHGAP24, ARHGAP5, ARHGAP6, ARHGEF3, ARK2C, ARL4C, ARMC9, ARMCX2, ARMH1, ARNT2, ARPC1B, ARPP19, ARPP21, ARSA, ASAH1, ASPA, ASXL2, ATF4, ATG16L2, ATMIN, ATP11A, ATP1B1, ATP1B3, ATP8A1, ATP9A, ATRX, ATXN2L, AXL, AZI2, AZIN1, B2M, B3GALT4, B3GAT1, B4GALT1, BACH2, BAHD1, BAK1, BAZ1B, BCAP31, BCL11B, BDP1, BET1, BIN2, BKGD, BOD1, BOK, BRK1, BRSK1, BRWD3, BST2, C10orf90, C1QA, C1QB, C1QC, C1orf198, C1orf21, C3, C3AR1, C9orf72, CADM2, CADM4, CALD1, CALM1, CAMK2N1, CAMK4, CANX, CAPG, CARNS1, CBLB, CBX6, CCDC88C, CCK, CCL4, CCL5, CCR1, CCR5, CCT4, CCT5, CD14, CD163, CD164, CD200, CD22, CD247, CD300C, CD302, CD4, CD44, CD47, CD63, CD68, CD74, CD81, CD84, CD86, CD93, CD96, CD99, CDC42BPA, CDH8, CDO1, CEBPA, CECR2, CEND1, CEP126, CEP63, CERCAM, CHI3L2, CHMP4B, CHN1, CHTF8, CIMAP1B, CISD2, CKB, CLASP2, CLCN4, CLDN11, CLDND1, CLEC17A, CLEC5A, CLIC2, CLIP4, CLMN, CLP1, CLSTN1, CLSTN3, CLVS2, CNKSR2, CNN3, CNNM1, CNP, CNTN2, CNTNAP2, CNTNAP4, COBL, COL16A1, COX19, COX7C, CPM, CPVL, CREB5, CREG1, CREG2, CRYAB, CSF1R, CST3, CST7, CTDSP1, CTNND2, CTSB, CTSL, CTSS, CTTN, CXCL12, CXCL16, CYBA, CYFIP2, CYP27A1, CYP46A1, CYTH3, CYTIP, CYTL1, DAAM2, DAB2, DAP, DAPK2, DCTN2, DDOST, DEGS1, DENR, DGKH, DHRS7, DHRS9, DIRAS2, DLEU7, DLG2, DMTN, DNAJB2, DNAJC6, DNASE2, DNER, DOCK4, DOCK8, DOCK9, DPYD, DSC2, DSCAML1, DSE, DSEL, DST, DTNB, DUS1L, DUSP22, DYNC1H1, EAF2, EBAG9, EBNA1BP2, EDIL3, EEF1D, EEIG1, EFHD1, EHBP1L1, EIF4EBP1, EIPR1, ELAPOR2, ELAVL3, ELF4, ELMOD1, ELOVL6, ENO2, ENOSF1, ENPP1, ENPP2, EP400, EPB41L2, EPS8, ERBB3, ERBB4, ERG28, ERMN, ERP44, ESR1, ETF1, ETHE1, F11R, F2R, FA2H, FAIM2, FAM107B, FAM110A, FAM110B, FAM133B, FAM135A, FAM13C, FAM171B, FAM219B, FBP1, FBXL4, FBXO30, FBXO42, FBXW7, FCER1G, FCGBP, FCGR1A, FCGR2A, FCGR3A, FCGRT, FEZ1, FGF1, FGFR2, FGL2, FKBP2, FKBP5, FLII, FLNA, FN3K, FNBP1, FNDC3A, FOLR2, FOXJ2, FPR1, FPR3, FRAT2, FRMD8, FRYL, FSD1, FSD1L, FTL, FUCA1, FUT9, FXYD5, FYN, FZD2, G3BP2, G6PD, GABBR1, GABRA1, GADD45B, GBA2, GK, GLDN, GLIPR2, GLMP, GLRB, GNA13, GNAI1, GNAO1, GNAQ, GNB4, GNB5, GNLY, GNS, GPC2, GPM6A, GPM6B, GPNMB, GPR155, GPR158, GPR34, GPR37, GPR84, GPRC5B, GPSM3, GPX1, GPX3, GRAP2, GRB2, GREM1, GRIA2, GRID2, GRINA, GRM3, GRN, GSN, GSTA4, GTF3C5, GXYLT1, GYPC, GZMB, GZMH, H2AJ, HARS1, HCLS1, HCST, HECTD2, HELZ2, HEPACAM, HERC1, HERC2, HGF, HID1, HIP1R, HIRA, HIVEP2, HLA-A, HLA-B, HLA-C, HLA-DMA, HLA-DMB, HLA-DPA1, HLA-DPB1, HLA-DQB1, HLA-DRA, HLA-DRB1, HLA-DRB5, HLA-E, HM13, HNRNPA2B1, HNRNPF, HS1BP3, HS3ST1, HSP90AA1, HSP90B1, HSPA1A, HSPA1B, HSPA2, HSPA5, HSPH1, HTR1E, IDI1, IFI35, IFI44L, IFITM3, IFNAR1, IFNGR1, IFNGR2, IGSF6, IGSF8, IL13RA1, IL15, IL17RA, IL6R, INA, ING5, INPP1, INSIG1, ITGAV, ITGB2, ITGB8, ITK, ITM2B, JAM3, JUN, JUND, KALRN, KANK1, KCNE3, KCNH8, KCNJ2, KCNMA1, KCNQ5, KCTD12, KHNYN, KIF1B, KIF21A, KIF5C, KLF12, KLF2, KLHL12, KLHL32, KLHL9, KLRD1, KNOP1, KRR1, KRT10, KRTCAP2, LAIR1, LANCL1, LANCL2, LAPTM4A, LAPTM5, LARP6, LAT2, LCP2, LDOC1, LEPR, LGALS3BP, LGI3, LGI4, LHFPL2, LHPP, LIFR, LIMCH1, LIN7C, LIPA, LMAN1, LMNA, LMTK1, LPCAT2, LRP1, LRP2, LRPAP1, LRRC23, LRRC7, LRRC8A, LRRK2, LSAMP, LSS, LTAP1, LTBR, LUC7L3, LYSMD3, LYVE1, MACF1, MACIR, MAFB, MAG, MAGI2, MAL, MAML2, MAP1A, MAP2, MAP4K5, MAP7, MAPK10, MAPK8IP2, MAPRE2, MAPRE3, MAPT, MARCKSL1, MAST1, MBNL2, MBOAT2, MBP, MCOLN1, MCTP2, MDFIC, MED23, MEF2A, MEGF10, MFNG, MFSD1, MGAT1, MGAT4A, MGST2, MICAL3, MINK1, MITF, MKI67, MLEC, MLLT3, MLXIPL, MMAB, MOBP, MOG, MPDZ, MPHOSPH8, MRPL32, MRPL49, MRPS30, MS4A4A, MS4A6A, MSMO1, MSR1, MTM1, MTMR3, MTURN, MX1, MXI1, MYBL1, MYCBP2, MYDGF, MYEF2, MYO1E, MYO5A, MYO6, MYRF, NAV3, NBPF10, NCALD, NCAM1, NCAM2, NCAPD3, NCLN, NCOA7, NCSTN, NDFIP2, NDN, NDRG1, NDUFAF1, NDUFB6, NECAB1, NELFB, NFASC, NFIX, NGEF, NINJ1, NIPA1, NLRC5, NMNAT2, NOA1, NOP53, NOTCH2, NPC2, NPTX1, NPTXR, NR2F6, NRBP2, NRGN, NSD3, NSMAF, NTM, NTRK2, NUCB1, NUMB, NUPR1, OGFRL1, OLR1, OMG, OPALIN, OPRL1, OPTN, ORAI3, ORMDL1, OSM, OTULINL, OXCT1, PABPC1, PACS2, PADI2, PAFAH1B1, PALM2AKAP2, PARVG, PBX1, PCBP4, PCDH10, PCDH9, PCSK1N, PCSK2, PDE1C, PDE4D, PDIA2, PDIA3, PDIA6, PDPN, PEBP1, PECAM1, PEG10, PELI1, PEX5L, PGLS, PGM3, PHLDB1, PHYHIPL, PIEZO2, PILRA, PIP4K2A, PITPNC1, PKD1, PKNOX2, PKP4, PLA2G15, PLAUR, PLBD1, PLBD2, PLCB1, PLCB3, PLD4, PLEKHA1, PLEKHB1, PLEKHF1, PLEKHH1, PLLP, PLOD1, PLP1, PLPP2, PLPPR2, PLSCR1, PLXDC2, PMP22, PMPCA, PNISR, POLR2F, POMC, PPP1R16B, PPP1R3F, PPP1R3G, PPP1R9A, PPP2R2B, PPT1, PPTC7, PRELID1, PRF1, PRKACB, PRKCB, PRKCQ, PRMT9, PRR13, PRR18, PRR5L, PRRC2C, PRTFDC1, PRUNE2, PSAP, PTAFR, PTER, PTGDS, PTPN13, PTPN6, PTPRC, PTPRD, PTPRF, PTPRK, PTRH2, PTTG1IP, PUS10, PUS7L, PXK, PYCARD, PYHIN1, QDPR, RAB13, RAB20, RAB32, RAB40B, RAC1, RADX, RAF1, RALGAPA1, RALGAPA2, RALGDS, RAP2B, RAPGEF5, RAPGEF6, RARS1, RASGRP4, RASSF7, RETREG1, RFX5, RGCC, RHOA, RHOG, RIPOR2, RNASE1, RNASE2, RNF130, RNF139, RNF144A, RNF220, RNPS1, RORA, RPL10, RPL11, RPL13, RPL15, RPL18, RPL18A, RPL21, RPL28, RPL7A, RPL8, RPL9, RPLP0, RPLP1, RPN2, RPS12, RPS13, RPS16, RPS19, RPS2, RPS28, RPS3, RPS5, RPS9, RSAD2, RTKN, RTN3, S100A11, S100A9, S1PR5, SAMD3, SAXO2, SBF1, SBNO2, SCAMP2, SCAMP5, SCD, SCD5, SCG5, SCIMP, SCIN, SCN8A, SDCCAG8, SEC14L5, SEC16B, SEC61A2, SECISBP2L, SELENOT, SELPLG, SEMA3B, SEMA3C, SEMA6A, SERINC3, SERPINA1, SERPINB1, SERPINF2, SERPINI1, SESTD1, SFMBT2, SGIP1, SGPL1, SGPP1, SH3GL3, SHKBP1, SHMT1, SHROOM4, SIGLEC10, SIGLEC8, SIGLEC9, SKAP1, SKAP2, SKIL, SLA2, SLC10A3, SLC11A1, SLC12A2, SLC15A3, SLC16A7, SLC17A7, SLC1A3, SLC1A5, SLC22A15, SLC22A17, SLC24A2, SLC25A22, SLC25A6, SLC27A3, SLC2A3, SLC2A9, SLC35G2, SLC38A1, SLC39A1, SLC3A2, SLC40A1, SLC44A1, SLC4A10, SLC4A7, SLC61A1, SLC6A8, SLC7A5, SLC9B2, SLCO1A2, SLCO2B1, SLCO3A1, SLFN12L, SMCHD1, SMIM29, SMIM3, SNCB, SNCG, SNRNP70, SOAT1, SOCS6, SORL1, SOX10, SP3, SPARCL1, SPATA2L, SPOCK1, SPOCK3, SPP1, SPTBN1, SQLE, SRCIN1, SRGN, SRPK2, SRRM2, SS18L1, SSBP3, ST18, STAM2, STAT4, STEAP3, STK25, STK39, STMN1, STMN4, STOM, STX1B, STX6, STXBP6, SUN2, SUSD3, SV2A, SWAP70, SYAP1, SYK, SYNE2, SYNGR2, SYNJ2, SYNRG, SYT1, SYT16, TAB2, TANC2, TBC1D12, TBC1D17, TBC1D23, TCP11L2, TF, TFEC, TFPT, TGFBI, TGFBR1, TGFBR3, TGOLN2, THBS1, THEM6, THEMIS, THRA, TIMP2, TJP2, TKT, TLN2, TLR7, TM2D2, TM9SF2, TMBIM6, TMED10, TMED5, TMED9, TMEM119, TMEM125, TMEM176B, TMEM179B, TMEM219, TMEM33, TMEM37, TMEM60, TMEM64, TMIGD3, TMSB10, TMTC2, TMTC4, TMUB2, TMX1, TNFAIP2, TNFRSF1A, TNFRSF1B, TNFSF13B, TNIK, TNN, TNS2, TOR3A, TOX, TP53INP2, TP53RK, TPM4, TPP1, TPPP, TRAP1, TREM2, TRIM11, TRIM2, TRIM4, TSC22D4, TSHZ2, TSPAN5, TSPO, TTLL7, TTYH1, TUBA1A, TUBA1B, TUBB4A, TULP4, TYRO3, TYROBP, UBC, UBQLN4, UGT8, UQCR10, USP54, VAMP3, VAT1, VAV3, VCAN, VMO1, VPS37C, VPS41, VSIG4, VSIR, VSTM2B, WBP11, WDR27, WHRN, WIPF1, WNT5A, XAF1, XRN2, YEATS2, YTHDF2, YWHAQ, ZAP70, ZBTB40, ZFHX4, ZNF331, ZNF365, ZNF37A, ZNF446, ZNF536, ZNF614, ZNF704, ZNF804A, ZYX
Column: 42003_2021_2146_MOESM5_ESM.xlsx-microglia-Gene
Caption: with the APOE expression are reproducible across the subjects and data sets (Supplementary Data **3**)  Supplementary Data 3

Genes (992): AAK1, ABCA5, ABCC5, ABCD2, ABHD2, ABLIM1, ACAA2, ACAP3, ACKR3, ACOT11, ACOX1, ACSL3, ACTB, ACTG1, ACTN1, ACTN2, ADCYAP1R1, ADD2, ADGRG1, ADGRV1, ADH5, ADORA2B, AGAP4, AGT, AGTRAP, AHI1, AHNAK, AK4, AKT2, ALDH2, ALDH6A1, ALDOA, ALPK1, ALS2, ANKRD11, ANKRD12, ANKRD26, ANKRD36, ANKRD36B, ANKRD36C, ANKS1B, ANKZF1, ANOS1, APH1A, APH1B, APLNR, APLP2, APMAP, APOC1, APPL2, AQP4, ARAP2, ARCN1, ARF1, ARF5, ARGLU1, ARHGAP21, ARHGEF10, ARHGEF4, ARIH1, ARL1, ARL6IP5, ARL8B, ARRDC4, ASAH1, ASCL1, ASH1L, ASPH, ASPNAT, ASTN1, ATCAY, ATP1A2, ATP1A3, ATP1B1, ATP1B2, ATP1B3, ATP5F1A, ATP5F1B, ATP5PB, ATP5PF, ATP6AP1, ATP6AP2, ATP6V0B, ATP6V0D1, ATP6V0E1, ATP6V0E2, ATP6V1G1, ATP9A, ATRN, ATXN10, AXL, B2M, B3GAT3, B4GAT1, BAALC, BAG3, BAIAP2, BASP1, BAZ2B, BCAM, BCAN, BCAP31, BCKDHA, BCLAF1, BICD1, BMP7, BOD1L1, BPTF, BRINP3, BSG, BTBD17, BTBD8, C11orf87, C16orf89, C18orf32, C1GALT1C1, C6orf120, CA2, CADM1, CADM2, CADM3, CADM4, CADPS, CALD1, CALR, CAMK1D, CAMK2A, CAMK2B, CANX, CATSPER2, CBR1, CCDC127, CCDC14, CCDC141, CCDC47, CCDC92, CCK, CCNL2, CCP110, CCSER1, CCT3, CD164, CD302, CD44, CD59, CD63, CD81, CD82, CD99, CDC42, CDC42BPA, CDC50A, CDH2, CELF5, CENATAC, CEP126, CEP164, CEP290, CEP78, CERS6, CES4A, CFAP44, CFAP47, CFAP54, CFAP70, CFLAR, CGRRF1, CHADL, CHCHD2, CHD2, CHD5, CHFR, CHPF, CHRDL1, CHST7, CIT, CKB, CLASRP, CLCN3, CLDN10, CLPTM1, CLSTN1, CLTC, CLU, CMTM5, CMYA5, CNIH1, CNN3, CNP, CNTFR, CNTN1, COL16A1, COL21A1, COMT, COX5B, COX6A1, COXFA4, CPE, CPLANE1, CPLX2, CPNE3, CPT1A, CRAMP1, CREG2, CRLF1, CSPG5, CSRNP3, CSRP1, CST3, CSTB, CTSB, CTSF, CTSH, CTSL, CUEDC2, CXCL12, CXCL14, CYB5R1, CYB5R3, CYBRD1, CYC1, CYP4F3, CYP51A1, CYP7B1, DAAM2, DAD1, DAG1, DCLK1, DCLK2, DCXR, DDAH1, DDOST, DDR1, DDX17, DDX46, DEGS1, DGKB, DHRS7, DIABLO, DICER1, DIS3L2, DKK3, DLC1, DLGAP1, DMWD, DNAJB2, DNAJC3, DNASE2, DNER, DNHD1, DNM1, DOC2A, DPM3, DPP10, DPP6, DPYSL2, DPYSL3, DRAP1, DST, DTNA, DUS1L, DYNC1LI2, DYNC2I1, ECHDC2, EDNRB, EEF1D, EEF2, EFEMP1, EGFR, EIF1, ELAVL4, ELL2, ELN, ELOVL2, ELOVL5, EMC10, EMC7, EML3, EMP3, ENDOD1, ENHO, ENO1, ENPP4, ENPP5, ENTR1, ENTREP1, EPAS1, EPHX1, EPRS1, ERCC6L2, ERGIC3, ERLIN2, ERP29, ETFB, ETNPPL, EVL, EXOSC10, EZH1, EZR, F3, FADS3, FAIM2, FAM171B, FAM181A, FAU, FBXO2, FBXO21, FBXO22, FBXW7, FCGRT, FERMT2, FEZ1, FIBIN, FKBP2, FKBP9, FNBP1, FOS, FRMPD2, FTH1, FTL, FUS, FXYD1, FXYD7, G6PC3, GABARAP, GABARAPL2, GABRA1, GABRA2, GABRG1, GAN, GANAB, GAPDH, GASK1B, GATAD1, GCC2, GCSH, GDE1, GET1, GFAP, GFPT2, GJA1, GJB6, GLUD1, GLUL, GM2A, GNS, GOLGA8B, GOLGB1, GON4L, GPAM, GPC1, GPD2, GPM6A, GPM6B, GPR137B, GPR143, GPR146, GPR37L1, GPRC5B, GPRC5C, GPX1, GPX4, GRIA1, GRIA3, GRIN2B, GRINA, GRM3, GRN, GSTP1, GUCY1A1, H3-3A, HACD3, HCN1, HEPACAM, HEPN1, HERC1, HERC2, HGF, HIF1A, HIP1R, HLA-A, HLA-B, HLA-C, HM13, HNRNPA2B1, HNRNPA3, HNRNPDL, HS2ST1, HS6ST3, HSD17B12, HSD17B6, HSP90AB1, HSP90B1, HSPA13, HSPA2, HSPA5, HSPA8, HSPA9, HTRA1, HYDIN, ID3, IDH2, IFI16, IFI44L, IFITM3, IFT172, IGFBP7, IGSF10, IL13RA1, IL32, IL6ST, IMMT, INHBB, INPP4A, IRAG1, ITGAV, ITM2B, ITM2C, ITPR1, JAM2, JPH4, JUN, JUND, KAT2A, KAZN, KCNJ10, KCNV1, KCTD16, KDELR1, KIAA1549, KIF1A, KIF5C, KIFBP, KIFC2, KMT2A, KMT2C, KNOP1, L3MBTL4, LAMP1, LAMP2, LAPTM4A, LDHB, LDLR, LENG8, LGALS3, LGALS3BP, LGR4, LIPA, LMAN1, LMAN2, LMBRD1, LMBRD2, LNPK, LPAR4, LPIN2, LRIG1, LRP1, LRP10, LRP8, LRPAP1, LRRC3B, LRRFIP1, LRRIQ1, LRRN3, LUC7L3, LUZP1, LYN, LYPD1, M6PR, MACF1, MAGED1, MAGT1, MAL, MAN1C1, MAN2C1, MAOA, MAP1B, MAP2, MARCKSL1, MARK3, MCF2L, MCFD2, MCUR1, MDH2, MDM4, MDN1, MED13L, MEGF10, MERTK, MFGE8, MGLL, MGST1, MGST3, MICAL3, MICALL2, MLC1, MLEC, MLH3, MLLT6, MMGT1, MMP28, MOK, MPHOSPH8, MPRIP, MROH1, MRPS25, MSI2, MT1E, MT1G, MT1M, MT2A, MT3, MTA1, MTDH, MTM1, MTR, MTURN, MUL1, MYCBP2, MYDGF, MYO10, MYO15B, MYO5C, MYORG, N4BP2L2, NAIP, NAPB, NASP, NAV1, NAV2, NAV3, NBEA, NBPF26, NCAN, NCOA4, NCSTN, NDFIP1, NDN, NDP, NDUFS3, NEBL, NECTIN2, NEFL, NEK1, NEK6, NEO1, NFASC, NHERF1, NIPA2, NKAIN4, NKTR, NLGN3, NOTCH2, NPC2, NPIPA1, NPIPB5, NQO1, NRBP2, NRCAM, NRXN1, NSD2, NSMF, NT5E, NTNG2, NTRK2, NTSR2, NUCB1, OFD1, OGA, OGFRL1, OLFM2, OMG, OS9, P2RX7, P4HB, PABPN1, PACSIN1, PAMR1, PAQR8, PARK7, PARP1, PAXBP1, PBXIP1, PCDH10, PCDH17, PCDHB11, PCDHB4, PCDHB5, PCLO, PCMT1, PCNT, PCSK7, PCYOX1, PDE4DIP, PDIA3, PDIA6, PDZD4, PEAK1, PEBP1, PEPD, PFKFB2, PFKM, PGAM1, PGK1, PGM1, PGM2L1, PGP, PHGDH, PHYHIP, PIBF1, PIGH, PIGT, PIK3C2A, PIK3IP1, PILRB, PKD1, PKM, PLCE1, PLEC, PLEKHA5, PLPP1, PLPP3, PLTP, PMP22, PNISR, PNKD, PNN, PNPLA8, POLR2J3, POMGNT2, PON2, POR, PPFIA1, PPFIBP1, PPIB, PPP1R12B, PPP1R1B, PPP1R3E, PPP2R2B, PPP2R3B, PPP3CA, PPT1, PRADC1, PRCP, PRDM2, PRDX1, PRDX4, PRELP, PREX2, PRKCB, PRKG1, PRNP, PRP4K, PRR14L, PRRC2C, PRRX1, PRSS35, PRXL2A, PSAP, PSAT1, PSMB5, PSMB6, PTGDS, PTN, PTPRD, PTPRZ1, PTTG1IP, RAB14, RAB31, RAB7A, RABAC1, RAMP1, RANBP3L, RAPGEF3, RASL12, RBM19, RBM25, RBM28, RBM33, RBM42, RBM5, RBM6, RCN2, RDH11, REEP5, REEP6, REV3L, RGCC, RGS12, RGS4, RGS9, RHBDD2, RHOA, RHOB, RHPN1, RIDA, RIMS2, RNF13, RNF167, RNF169, RNF19A, RNF213, RNH1, RNMT, RNPC3, RO60, RORB, RPL8, RPN1, RPN2, RPS12, RRAGA, RTN3, RTN4, RTN4R, RUBCN, RUFY3, RYR2, RYR3, S100A1, S100A13, S1PR1, SACS, SAMD11, SARAF, SBDS, SC5D, SCAMP1, SCAMP2, SCARB2, SCD5, SCG3, SCN1A, SCN2A, SCP2, SCRG1, SDC2, SDC4, SDF4, SEC11C, SEC61A1, SEC62, SELENOK, SELENOM, SELENOO, SELENOP, SELENOS, SELENOT, SEMA3B, SEMA6A, SERF2, SERINC3, SERPINA3, SERPINE2, SERPING1, SERPINI2, SESN3, SETD2, SF3A1, SFI1, SFPQ, SFT2D1, SGSM2, SH3GL2, SHISA4, SHPRH, SIRAL2, SIRPA, SLC13A5, SLC1A2, SLC1A3, SLC1A4, SLC20A1, SLC24A4, SLC25A29, SLC25A3, SLC25A4, SLC25A5, SLC2A1, SLC2A12, SLC30A1, SLC35B2, SLC38A1, SLC38A3, SLC39A12, SLC39A7, SLC3A2, SLC44A2, SLC48A1, SLC4A10, SLC4A3, SLC4A4, SLC61A1, SLC6A1, SLC6A11, SLC6A17, SLC6A8, SLC7A10, SLC8A1, SLCO1C1, SLITRK2, SLITRK5, SMAD9, SMG1, SMPD1, SNAP25, SNCB, SNCG, SNED1, SNRNP70, SOD3, SORBS1, SOX9, SP110, SPARC, SPARCL1, SPCS1, SPCS2, SPOCK1, SPON1, SPPL2A, SPTAN1, SPTBN4, SQSTM1, SRCIN1, SREBF1, SRI, SRP14, SRP9, SRPRB, SRRM1, SRRM2, SRRM4, SSPN, SSR1, SSR2, SSR3, ST6GAL1, ST8SIA1, ST8SIA5, STARD7, STMN4, STOM, STT3A, STX1A, STXBP5L, SUGP2, SULT4A1, SUN2, SURF4, SV2B, SYNE1, SYNM, SYNPO2, SYP, SYPL1, SYT1, SYT11, SYT7, SZT2, TAF1D, TAGLN3, TAPBP, TECR, TESPA1, TEX264, TGFB2, TGFBR3, THY1, TIMP3, TJP2, TKT, TLCD1, TM7SF2, TM9SF2, TMBIM1, TMBIM6, TMCO1, TMED1, TMED10, TMED2, TMED3, TMED5, TMED9, TMEM106B, TMEM115, TMEM120A, TMEM132A, TMEM147, TMEM14C, TMEM176A, TMEM176B, TMEM178A, TMEM179B, TMEM185B, TMEM219, TMEM47, TMEM50A, TMEM59, TMEM63A, TMEM9, TMEM9B, TMPRSS3, TMT1A, TMX1, TNC, TNFRSF1A, TNRC18, TNRC6A, TNS1, TNS2, TOGARAM2, TP53BP2, TPI1, TPM1, TPP1, TRAM1, TRIL, TRIM22, TRIM44, TRIM56, TRIO, TRMT9B, TSC22D1, TSC22D4, TSPAN3, TSPAN7, TSPO, TTC3, TTLL3, TTLL7, TTN, TTYH1, TUBA1A, TUBB2A, TUBB2B, TUBB3, TUBB4B, TUFM, TUT4, TVP23B, TXNDC15, UBN2, UBR4, UCHL1, UFL1, UNC50, UNC80, UNG, UQCRC1, UQCRFS1, USH1C, USP34, USP40, VAMP5, VASN, VCAN, VDAC1, VDAC2, VIM, VPS13C, VSIR, VSNL1, VWCE, WDR49, WDR6, WFS1, WIF1, WLS, WNK2, WNT7A, WNT7B, WSB1, XRCC5, XRCC6, YBX1, YIF1A, YIPF3, YJEFN3, ZFYVE16, ZMAT1, ZMPSTE24, ZNF117, ZNF334, ZNF609, ZNF638, ZNF704, ZNF791, ZNF83, ZNF891, ZNF91, ZRANB2
Column: 42003_2021_2146_MOESM5_ESM.xlsx-astrocytes-Gene
Caption: with the APOE expression are reproducible across the subjects and data sets (Supplementary Data **3**)  Supplementary Data 3

Genes (199): ACCS, ACTR10, ADARB2, ADPRM, ALKBH8, ANKRD55, APCDD1, APOC1, AQP11, ARL8A, ARMC9, ARMH1, ARPC1B, ATP2A3, ATXN2, AVIL, BCAP31, BTG1, C1QA, C1QB, C1QC, C1QL3, C3, C4orf33, C9, C9orf72, CACNA1B, CCDC22, CCDC40, CCDC47, CCDC82, CCDC88C, CCDC97, CD14, CD247, CD44, CD63, CD74, CENPI, CEP131, CEP295, CINP, CLDN4, CORO1C, COX7B2, CPM, CRTAP, CRYL1, CST3, CTSB, CYTL1, DCP2, DDA1, DDX23, DENND1B, DERL1, DNAJA2, DOCK4, DUSP6, DYRK4, EEA1, EIF3I, EPRS1, FBXL15, FBXO28, FECH, FKBP1B, FKBP8, FLII, FRMD4A, FYN, GPATCH2, GPSM3, GPX1, GTF2IRD1, GTF3C4, HBG2, HCK, HECW2, HELZ, HLA-DPB1, HLA-DRB1, HLA-E, HNRNPL, HTATIP2, IFTAP, IMPDH1, INKA1, INPPL1, ISG15, ITGA4, ITM2B, KCNJ3, KIF3B, KLF16, LNX2, LRP10, LRRC40, LTA4H, MAGED2, MAN1A1, MICU1, MLLT6, MRPS14, MRPS18B, MTLN, NCAM1, NCEH1, NELFB, NEXN, NOP53, NOSIP, NPC2, NPIPB3, NRG4, ODC1, ODR4, OLA1, PAAF1, PAFAH1B2, PBRM1, PEX3, PFDN1, PLCB1, PLXDC2, PLXNC1, PPP1R16A, PPP2R5A, PREB, PRKAB1, PRKCQ, PRRC2A, PSAP, PSMD12, PYCARD, RHOG, RNASE6, RNF44, ROBO4, RPL18A, RPLP1, RPN2, RPS15, RPS2, RPS5, RTL6, S100A9, SAMD3, SH3BP5, SIPA1L2, SKAP1, SLC43A2, SLC9A7, SLC9D1, SLCO3A1, SOBP, SRGAP3, SRSF7, STRN4, SYNGR2, SYT13, TAC1, TBC1D30, THYN1, TM2D3, TMA7, TMED9, TMEM127, TMEM258, TMEM263, TMPO, TMX1, TNFAIP8, TRERF1, TRIM13, TRIM8, TSPAN9, TTPAL, TUBD1, TYW1, UBE2A, URB2, USP10, VIPR1, VSIG4, WASHC1, XPO5, YIF1B, YWHAH, ZBTB20, ZBTB21, ZDHHC20, ZDHHC5, ZFTRAF1, ZNF175, ZNF624, ZNF69, ZNF736, ZYG11B
Column: 42003_2021_2146_MOESM7_ESM.xlsx-mic_apoe234_coexp-Unnamed_2
Caption: genes (C1QA, C1QB, C1QC) in the complement system, but not with TREM2 (Supplementary Data **5**)  Supplementary Data 5

Genes (195): ABHD14A, ACP2, ADISSP, ADK, AGGF1, AIFM1, AK2, AKAP7, AMOT, APBA1, APEH, APOC1, ARHGEF3, ATAD3A, ATP2B1, ATP5F1E, ATP6V1F, ATXN7L3B, BCL2L2, BET1, BICD1, BIN2, C1QA, C1QB, CALHM2, CCDC159, CCDC69, CD14, CD164, CD247, CD47, CD74, CD9, CDH20, CEP104, CFAP100, CGRRF1, CHGA, CHN1, CKS1B, CLUH, CNRIP1, COX4I1, CPLANE1, CPNE2, CSTB, CXCL12, CYP3A43, CYTH3, DAG1, DAZAP1, DERL3, DGKG, DNAJC8, DOCK4, DPY19L4, DSTN, DUSP3, EBI3, EEA1, ELAVL2, ELOC, EVL, FARSB, FCGR1A, FCGRT, FERRY3, FITM2, FKBP4, FLNA, FOLR2, FPR1, FSD1L, FUCA2, FYN, GINM1, GNAQ, GNB4, GPN3, GPX1, GRIN3A, GSN, H2AJ, HAUS5, HAVCR2, HECW1, HLA-F, HMBOX1, HSH2D, HYAL2, IER3, IMMP1L, INAFM1, ISCU, KBTBD6, KCNH3, KCTD6, LAIR1, LAMTOR5, LCA5, LGALS3BP, LMO3, LRRC74A, LYRM1, MAPK8IP1, MCOLN1, MESD, MGST1, MMGT1, MPND, MTF1, MX1, NAGA, NAPA, NEB, NELFB, NFRKB, NHLRC3, NPRL3, NUMB, NUP107, NUP155, OPHN1, OS9, PAK5, PARP8, PCSK6, PFDN4, PKNOX2, PML, PNPLA7, POPDC1, PPARGC1B, PPP1R9B, PRCC, PTGES2, PUS1, RABGAP1L, RASGRF1, RBM41, RIC8B, RIMOC1, RPS11, RPS2, RRN3, RSAD2, RTCA, RUSF1, S100A6, SAT2, SERPINA1, SFT2D2, SIRT1, SKAP1, SLC12A9, SMARCAL1, SMIM19, SNN, SSH3, ST8SIA1, STEAP3, TAF13, TAGLN, TCEAL5, TCOF1, TLE3, TMEM176B, TMEM183A, TNN, TPM1, TRAPPC2, TREM2, TRIM61, TRIP6, TRPM6, TSPO, TSR2, TTC14, TUBA1B, TUBA1C, UBE2Q1, UBE2V2, USP16, VAV3, VWA8, WDR45, WDR91, YDJC, ZBTB10, ZCCHC10, ZMAT4, ZMYND15, ZNF280C, ZNF426, ZNF525
Column: 42003_2021_2146_MOESM7_ESM.xlsx-mic_apoe234_coexp-Unnamed_5
Caption: genes (C1QA, C1QB, C1QC) in the complement system, but not with TREM2 (Supplementary Data **5**)  Supplementary Data 5

Genes (195): ACTB, ADAM28, ADAT2, ADCY7, AOAH, AP2S1, APLP2, APOC1, ARHGAP24, ARMC9, ARSA, ASAH1, BAG1, BLTP3B, BRINP3, C1QB, C1QC, C3, C3AR1, C5orf15, C8orf33, CANX, CBLB, CCBE1, CCDC47, CCR1, CD247, CD74, CD81, CDC40, CEBPA, CENPK, CENPT, CFAP221, CHEK2, CLOCK, CNTNAP2, COL18A1, COL5A1, COL8A2, CPT1C, CSF1R, CTNNA2, CTSB, CTSH, DCUN1D5, DDHD1, DDOST, DKC1, DOCK4, DOCK6, EIF4EBP1, ELP5, ENTPD1, EPRS1, ERCC2, FAM110A, FAM135B, FAM81A, FAU, FCER1G, FCGRT, FHOD1, FILIP1, FLII, FTL, FYN, GNG2, GPC6, GPR65, HCFC1R1, HGF, HLA-DQA1, HPCA, HSPA1A, IL12RB2, IL6R, IMPACT, IRAK1BP1, IRF2BP2, IRF3, ITM2B, KCNE1, KDSR, KIF1A, KIF5B, KLHL12, KLHL8, KSR1, L2HGDH, LAT2, LATS2, LIG3, LIX1L, LOC102724594, LOXL3, LRRC8D, LYL1, MACIR, MDFIC, ME1, MICALL1, MINK1, MX1, MXD4, NADK2, NCF1, NDC1, NEBL, NFKBIE, NKAIN2, NKIRAS1, NT5C3B, P2RY11, PACRG, PCDH7, PCM1, PDPN, PEX10, PHB1, PHF13, PITPNC1, PLP2, PLPPR2, PLXDC2, PMP22, POLR3K, POMZP3, PPP2R5A, PPT1, PREX1, PRKRA, PSAP, PSD3, PSMA4, PSMC3, PSMD13, PTPN22, PTPRB, RANBP9, RASAL2, RCC1, REEP4, RHOG, RIPOR2, RNASE2, RNF115, RNF121, RNF2, RPL15, RPL28, RPS27, RYR1, SEMA6D, SERPING1, SLA2, SLC2A13, SLC61A1, SLC7A6, SLC8A1, SNRNP48, SORL1, SPP1, SQLE, SSBP2, STK11, STK32B, SUPT20H, SYNGR2, SYPL1, TAPBP, TBC1D10B, TEPSIN, TLR1, TMBIM6, TMED2, TMEM120A, TMEM176B, TMEM179B, TNIK, TPP1, TPRKB, TRAF5, TREM2, TSPO, TTC3, TTYH3, UBE2E1, UPF3B, UQCRQ, UTRN, VPS41, WDR17, WDR43, ZNF707
Column: 42003_2021_2146_MOESM7_ESM.xlsx-mic_apoe234_coexp-Unnamed_8
Caption: genes (C1QA, C1QB, C1QC) in the complement system, but not with TREM2 (Supplementary Data **5**)  Supplementary Data 5

Genes (198): AGT, AQP4, ASCL1, ASIC2, ASPNAT, ATG101, ATP1A2, ATP1B2, ATP6V0B, ATP6V1G1, ATP8B3, ATP9A, B4GAT1, BANF1, BCL11A, BICD1, BLVRA, CA3, CAMTA1, CCDC190, CCK, CCSER1, CD44, CD59, CDIPT, CEACAM8, CES3, CFL1, CHCHD2, CHRDL1, CHST7, CKB, CLDND1, CLOCK, CLU, CNPY3, COXFA4, CPE, CPTP, CSRP1, CST3, CTNNA2, CTSL, CYB5R1, DCLK2, DEGS1, DGKB, DKK3, DLC1, DPP10, DPP6, DZIP1L, EIF2B2, ELL2, EMC6, EMC7, EMP1, ENHO, EPHB4, EPHX1, ERAP2, ERC2, ETNPPL, EVL, EXOC3, FBXO2, FHIP2B, FIBIN, FTH1, FTL, GAPDH, GAREM2, GET1, GFPT2, GJA1, GJB6, GLUL, GPER1, GRINA, GRTP1, HACD3, HEPACAM, HLA-A, HSPA5, HTRA1, IGSF10, IL6ST, IPO13, IRF3, ITM2B, ITM2C, JUN, JUNB, KMT2C, KPNA4, LAMTOR4, LAPTM4A, LAT2, LDHB, MAN1B1, MAN1C1, MBIP, MGLL, MIA2, MPC1, MRFAP1, MT3, MXRA8, NAV2, NDFIP1, NETO2, NGLY1, NIPA2, NKAIN4, NPC2, NPHP4, NQO1, NRBP1, NTRK2, PABIR3, PAQR8, PBXIP1, PDGFRB, PER2, PFKFB2, PHF20L1, PHGDH, PIP4P1, PIRT, PLPP3, PMFBP1, PMP22, POLR1F, PPP2R1A, PPP2R2B, PRDM6, PRDX1, PRKCA, PRKG1, PSAP, PTGDS, PTN, QKI, RAB5IF, RABIF, RAMP1, REEP2, RGS14, RHAG, RPS19BP1, RPS23, SARAF, SCG3, SCRG1, SELENBP1, SERPINE2, SERPINI2, SH3PXD2A, SIGIRR, SIX5, SLC1A2, SLC22A3, SLC25A10, SLC2A3, SLC38A1, SLC44A2, SMOX, SMYD2, SNED1, SNX14, SPARCL1, SRGAP2, SRP14, SSU72, SSX2IP, ST6GAL1, ST6GALNAC3, SUMO3, TENM4, TEX264, TICAM1, TJP2, TMBIM6, TMEM184C, TMEM219, TMEM94, TMT1A, TPST1, TRIB1, TRIL, TRIM68, TTI2, TTYH1, TUBB2B, UNC50, VIM, WIF1, ZIC2
Column: 42003_2021_2146_MOESM6_ESM.xlsx-ast_apoe234_coexp-Unnamed_2
Caption: we carried out an isoform-specific co-expression analysis by dividing cells into APOE e3e3, APOE e**4**  Supplementary Data 4

Genes (199): ABCB1, ABO, ADGRD1, ADGRF5, ADGRG1, AGAP1, AGT, AIFM1, ALDOA, ALKBH6, ANKRD9, ARHGEF4, ARL9, ATAD1, ATP1A2, ATP1B1, ATP1B2, ATP5F1A, B3GNT5, B4GALT7, BEND6, BFAR, BMPR1A, BSG, BTN3A1, C6orf132, CA4, CADM1, CALR, CD44, CDH9, CERS6, CHEK2, CHRDL1, CKB, CLDN10, CLTA, CLU, COPB2, CPE, CPNE3, CRADD, CRIPTO, CSRP1, CST3, CTSF, CTSH, CTSL, CXCL14, DCLK1, DDOST, DGKB, DHCR7, DLGAP1, DNASE2, DPP10, DPP6, DPYSL3, DTX3L, EDNRB, EFHC2, ELOVL3, ELOVL4, ELOVL5, ENO1, EPHX1, FTH1, FTL, G6PC3, GABRA2, GALNT15, GCSH, GET1, GJA1, GJB6, GLIS3, GLUL, GPHRA, GPR37L1, GRINA, GTF2IRD1, HACD3, HENMT1, HEPN1, HLA-A, HLA-DPB1, HS6ST3, HTRA1, IGFBP5, ITM2B, ITM2C, KAZN, KCNJ3, KCNMB4, KCNN2, KLF7, KLHL36, KRTCAP3, LAPTM4A, LBH, LGALSL, LMBRD1, LMO2, MAL2, MAN1C1, MARCKSL1, MFAP3L, MFGE8, MGLL, MIOS, MT3, NDUFB3, NGEF, NKAIN4, NMNAT2, NPHS1, ORMDL2, PAOX, PDXK, PFN1, PGK1, PIBF1, PIP5K1A, PLEKHA5, PLPP3, PLPPR1, PLTP, PMP22, PNKD, PON2, PPP2R2B, PRKG1, PSAP, PTGDS, PTN, PTRHD1, RAMP1, RETSAT, RNF13, RPRD2, SARAF, SCG3, SCRG1, SEC23IP, SERPINB6, SERPINE2, SH3GL2, SIGIRR, SLC1A2, SLC1A3, SLC1A4, SLC25A5, SLC2A1, SLC2A8, SLC38A1, SLC9C2, SLITRK2, SNCA, SNED1, SNRPB, SNU13, SOX12, SPARCL1, SPRY1, SRP9, STK16, STOM, SYT11, SYT7, TENM4, TMBIM6, TMEM106B, TMEM126A, TMEM132D, TMT1A, TNC, TPST1, TRIL, TRIM16, TSC22D1, TSPAN7, TTYH1, TUBB2A, TUBB2B, TYRO3, UPRT, VCAN, VCL, VIM, VSIR, WDR49, WFS1, WIF1, WNT7B, XRCC3, ZNF302, ZNF324, ZNF337, ZNF473
Column: 42003_2021_2146_MOESM6_ESM.xlsx-ast_apoe234_coexp-Unnamed_5
Caption: we carried out an isoform-specific co-expression analysis by dividing cells into APOE e3e3, APOE e**4**  Supplementary Data 4

Genes (197): ACOT7, ADAP2, AGPS, AGT, AHCYL1, AK4, AKIRIN1, ANOS1, AP3M2, AQP4, ARHGEF4, ASL, ATP1A2, ATP1B2, ATP2A2, ATP2C1, ATP5PB, ATXN10, BAG1, BCAN, BCL11A, BCL7C, BRINP3, CA10, CANX, CCDC28B, CCNB2, CCSER1, CD226, CD47, CD63, CD81, CFAP43, CHAF1A, CHMP2B, CHRDL1, CKB, CKMT2, CLDN10, CLTB, CLU, COPB1, CPB1, CPE, CRISPLD1, CSDE1, CSNK1G1, CST3, CUEDC2, DAAM2, DAG1, DCLK2, DGLUCY, DKK3, DPH2, DPP10, DTNA, ELOVL1, EMC4, ENTREP3, ERGIC3, ERP29, FAM107A, FTH1, FTL, GABPA, GABRA2, GAN, GFRA2, GID8, GJA1, GJB6, GLUL, GPC6, GPR37L1, GTPBP10, GUCY1A1, HDAC1, HEPACAM, HEPN1, HLA-A, HNRNPA2B1, HSP90AB1, HSPA2, HSPA5, HTRA1, ID3, IFITM3, IGFBP7, ILF3, INPP1, ITM2B, ITM2C, ITPKB, KBTBD11, KCNJ10, KIAA2013, L3MBTL4, LAPTM4A, LDHB, LRP1, LRRC7, MAN1C1, MAP3K13, MLC1, MRPS22, MSMO1, MT1E, MT2A, MT3, NARS1, NAV1, NAXD, NPM1, NTRK2, NUDT22, OMG, OPTN, P4HB, PCDH11Y, PHB1, PLCE1, PLPP3, PNKD, POR, PPP2R2B, PPT1, PRNP, PSAP, PTAR1, PTGDS, PTN, RAB33A, RAMP1, RASL12, REXO4, RNF150, RPL13, RUNX1, SARAF, SCAMP1, SCG3, SCN2A, SEMA6A, SERPINE2, SERPINI2, SLC1A2, SLC1A3, SLC1A4, SLC25A6, SLC39A7, SLC3A2, SLC4A4, SLC7A2, SMC3, SPARCL1, SPCS2, SPOCK2, SRPX, SSPN, ST6GAL1, ST8SIA5, STMN3, STXBP5L, SURF1, SYT11, SYVN1, TBC1D13, TBCD, TENM4, TIMM21, TIPIN, TJP2, TMBIM6, TMCO1, TMED2, TMEM132A, TMEM176A, TMEM198, TMEM234, TMT1A, TNC, TOR3A, TSPAN14, TSPAN7, TTYH1, TUBB2B, TUBB4A, TUBB4B, VCAN, VIM, VSIR, WDR75, WFS1, WLS, YIF1A, ZNF260
Column: 42003_2021_2146_MOESM6_ESM.xlsx-ast_apoe234_coexp-Unnamed_8
Caption: we carried out an isoform-specific co-expression analysis by dividing cells into APOE e3e3, APOE e**4**  Supplementary Data 4

Genes (426): ABRACL, ACTG1, ADAR, ADGRE2, ADGRG1, ADK, AFF3, AHNAK, AIF1, ALDH2, ALKBH7, ALOX5AP, ANKRD12, ANP32B, ANXA1, APMAP, APOBEC3A, AQP3, ARHGAP15, ARHGAP24, ARL4C, ARL6IP5, ASGR1, ATM, BACH2, BANK1, BCL11A, BCL2A1, BLK, BLNK, BLVRB, BTG1, C12orf75, C1QA, C1orf162, C5AR1, CALHM6, CALM1, CALM3, CAMK4, CAPG, CAVIN2, CCDC50, CCDC88A, CCL4, CCL5, CCND3, CCR7, CD14, CD1D, CD2, CD22, CD24, CD247, CD27, CD300A, CD33, CD36, CD37, CD3D, CD3E, CD3G, CD52, CD63, CD69, CD7, CD74, CD79A, CD79B, CD82, CD8A, CD8B, CD93, CD99, CDA, CDC25B, CDKN1C, CEBPD, CFD, CFP, CKB, CLEC10A, CLEC12A, CLEC4A, CLEC4C, CLEC7A, CLIC1, CLIC3, CLU, CMC1, CNN2, COTL1, CPVL, CSF1R, CSF3R, CST3, CST7, CSTA, CTSC, CTSD, CTSS, CTSW, CTSZ, CUX1, CX3CR1, CXCL16, CYTIP, DDIT4, DENND2D, DERL3, DNASE1L3, DUSP1, DUSP2, DUSP6, EFHD2, EMP3, ETS1, EVL, FAM110A, FCER1A, FCER1G, FCER2, FCGR3A, FCMR, FCN1, FCRLA, FGFBP2, FGL2, FLNA, FLT3LG, FOS, FOXP1, FPR1, FTH1, FTL, FUS, FXYD5, FYB1, FYN, GAPT, GAS6, GIMAP4, GIMAP7, GNG11, GNG7, GNLY, GPR65, GPX4, GRN, GSN, GSTK1, GSTP1, GYPC, GZMA, GZMB, GZMH, GZMK, GZMM, H2AC6, H3-3B, HCST, HES4, HLA-DMA, HLA-DMB, HLA-DPA1, HLA-DPB1, HLA-DQA1, HLA-DQA2, HLA-DQB1, HLA-DRA, HLA-DRB1, HLA-DRB5, HMOX1, HOPX, HSPA8, HSPB1, HVCN1, ID2, IFI44L, IFI6, IFITM1, IFITM2, IFITM3, IGSF6, IKZF1, IL10RA, IL13RA1, IL2RB, IL32, IL3RA, IL4R, IL7R, INSIG1, IRF7, IRF8, ISG15, ISG20, ITGA4, ITGB1, ITM2C, JAK1, JAML, JCHAIN, JUNB, KCTD12, KLF6, KLRB1, KLRC1, KLRD1, KLRF1, KLRG1, LAT, LBH, LCK, LDHA, LDHB, LDLRAP1, LEF1, LEPROTL1, LGALS1, LGALS2, LILRA4, LILRB2, LITAF, LRP1, LRRC25, LRRC26, LST1, LTB, LY6E, LY86, LYAR, LYN, LYPD2, LYZ, MACROH2A1, MAFB, MAL, MARCKSL1, MATK, MAX, MBNL1, MBP, MCUB, MEF2C, MNDA, MS4A1, MS4A6A, MS4A7, MT-ND1, MT-ND2, MT-ND3, MT-ND4, MT2A, MTSS1, MX1, MYC, MYL9, MZB1, NAPSA, NCF1, NCF2, NCOA4, NCOR2, NCR3, NDFIP1, NELL2, NFKBIA, NFKBIZ, NHERF1, NIBAN3, NKG7, NOSIP, NRGN, NUCB2, OAS1, OAZ1, OST4, OXNAD1, PAG1, PAK1, PARP8, PAXX, PDE3B, PDLIM1, PEA15, PECAM1, PF4, PHACTR1, PIK3IP1, PIM1, PIM2, PLAAT4, PLAC8, PLBD1, PLD4, PLEK, PLP2, PLPP5, POU2AF1, PPA1, PPBP, PPP1R14B, PRAM1, PRF1, PRKCH, PRMT2, PSAP, PTCRA, PTGDS, PTMS, PYCARD, RAB31, RAB32, RALGPS2, RAP1B, RBP7, RGS10, RGS18, RGS2, RHEX, RHOC, RHOH, RNASET2, RNF130, RNF144B, RPLP1, RPS13, RPS24, RPS27A, RUNX2, S100A10, S100A11, S100A12, S100A4, S100A6, S100A8, S100A9, S100B, SARAF, SAT1, SCT, SEC11A, SEC61B, SELENOH, SELL, SELPLG, SERF2, SERPINA1, SERPINF1, SH2D1B, SH3BGRL3, SIGLEC10, SKAP1, SLC2A6, SLC7A7, SMCHD1, SMPD3, SNX2, SOD1, SOX4, SPARC, SPI1, SPIB, SPINT2, SPOCK2, SPON2, SPTSSB, SRGN, STAT1, STK17A, STK4, STXBP2, SWAP70, SYK, SYNE2, TAGAP, TAGLN2, TALDO1, TBC1D8, TBCA, TBX21, TC2N, TCF4, TCF7, TCF7L2, TCL1A, TGFBI, TGFBR2, TKT, TLE5, TLN1, TMEM176A, TMEM176B, TNFAIP2, TNFSF13B, TPM2, TPST2, TRAF3IP3, TRAF4, TRIM22, TSPAN13, TSPO, TTC38, TUBA4A, TUBB1, TXN, TYMP, TYROBP, UBE2L6, UGCG, VCAN, VIM, VPREB3, WARS1, WIPF1, XAF1, XBP1, XCL1, XCL2, YIF1B, YWHAQ, ZAP70, ZFAT, ZFP36L2, ZNF385A
Column: 42003_2021_2146_MOESM8_ESM.csv--Gene
Caption: ranked them according to their log(FC) and used the top 40 genes (Supplementary Data **6**)  Supplementary Data 6

Paper: PMC8155058
